Source: Rummagene, which extracts columns of genes from supplementary tables. Genes are given as human symbols even where the study used another organism, and not in the table's order.

Genes (17): ATG3 ATG7 ATG9A ATM BECN1 BNIP3 CCND1 CDK4 CDK6 CDKN1A FAS GAPDH MAP1LC3B MYC PCNA SQSTM1 ULK1
Column: 12032_2021_1572_MOESM1_ESM.docx-0-Target
Caption: Supplementary file1 (DOCX 16 kb)

Genes (58): AIFM1 ANAPC7 ATG101 ATG3 ATG9A ATM BBC3 BIRC3 BIRC5 BNIP3 CAMKK2 CASP7 CCNB1 CCNE2 CDC20 CDC25A CDK4 CDKN1A CDKN1B CHUK CREBBP CTSB CTSC CTSF CYCS DDIT4 DEPTOR E2F4 EIF2AK4 EIF2S1 FAS FZR1 HMGB1 HRK IGF1R JUN MAD1L1 MAP1LC3B MAPK10 MDM2 MTOR MYC PIK3CA PLK1 RRAS SESN2 SKP2 SMAD3 SQSTM1 TNFRSF10A TNFSF10 TRAF1 TUBA1B TUBA1C ULK1 VAMP8 WEE1 ZBTB17
Column: 12032_2021_1572_MOESM2_ESM.docx-0-gene_name
Caption: Supplementary file2 (DOCX 28 kb)

Paper: PMC8423655
